Paper: PMC7682753
Source: Rummagene, which extracts columns of genes from supplementary tables. Genes are given as human symbols even where the study used another organism, and not in the table's order.

Column: v1.xml-Table_1-Antibody
Genes (7): CD14, CD19, CD4, CD8A, FUT4, NCAM1, PTPRC
